Paper: PMC3858487
Source: Rummagene, which extracts columns of genes from supplementary tables. Genes are given as human symbols even where the study used another organism, and not in the table's order.

Column: v1.xml-Table_2-GeneAbbtn
Genes (50): LMNB1, SMPD2, MAPK8, LMNA, CFLAR, MAP2K1, MAP3K5, BID, CASP9, ARHGDIB, FAF1, NFKB1, LMNB2, MAPK3, DFFA, CHUK, FADD, RIPK2, CASP7, PRKDC, PARP1, UBE2I, TRAF2, TRAF1, PTPN13, BIRC5, IKBKB, CASP6, MAP3K14, BIRC3, PAK1, CASP2, APAF1, JUN, NFKB2, CASP3, MAP3K1, CRADD, DIABLO, CASP8AP2, BIRC2, DFFB, CASP8, MAP2K4, RB1, PAK2, CYCS, CASP10, RAF1, DAXX

Column: v1.xml-Table_3-GCA
Genes (51): ARHGDIB, CASP6, RAF1, LMNA, PRKDC, UBE2I, CASP7, CASP3, BIRC2, LMNB1, BIRC3, CRADD, RB1, CASP2, DFFB, MAPK3, CASP8AP2, MAP2K1, FADD, MAP3K1, NFKB1, PAK2, MAP3K14, SMPD2, BID, NFKB2, JUN, DIABLO, CYCS, CFLAR, FAF1, CHUK, DAXX, TRAF2, SUMO1, PAK1, RIPK2, CASP8, MAP3K5, TRAF1, APAF1, CASP9, IKBKB, MAP2K4, MAPK8, PARP1, CASP10, LMNB2, PTPN13, DFFA, BIRC5
